Paper: PMC5843905
Gene lists read by software from the paper's tables and supplementary files (Rummagene). Names were converted to human gene symbols, whatever the organism studied; row order is not kept.

Column: leu2017276x7.xlsx-Sheet1-Unnamed_0
Caption: Click here for additional data file
Genes (16): APBA1 BCL11B CDKN2A CDKN2B CTCF DNM2 EP300 HOXA10 HOXA9 JAK3 NOTCH1 PHF6 PTPRC TLX1 TLX3 WT1
